Paper: PMC10776584
Gene lists read by software from the paper's tables and supplementary files (Rummagene). Names were converted to human gene symbols, whatever the organism studied; row order is not kept.

Column: 41392_2023_1703_MOESM1_ESM.docx-0-Primer
Caption: was used to remove extracellularly adherent bacteria without affecting intracellular bacterial activity25,29 (Supplementary Fig. **1a**)  Supplemental Material
Genes (6): CD68 NOS2 NLRC4 IL6 CD86 CD80
